Paper: PMC9553209
Source: Rummagene, which extracts columns of genes from supplementary tables. Genes are given as human symbols even where the study used another organism, and not in the table's order.

Column: elife-73951-supp1.xlsx-1p-Supplementary_File_1p_List_of_lipids-associated_genes_removed_from_polygenic_scores_in_sensitivity_analysis; elife-73951-supp1.xlsx-1p-Unnamed_6
Caption: and analysis with metabolic traits. Full details for all GWAS can be found in **Supplementary file 1a**  Supplementary tables.(a) Genome-wide association studies used to derive weights for polygenic risk scores in this study. (b) Metabolic traits analyses in this study from the UK Biobank nuclear magnetic resonance (NMR) panel. (c) Principal component analysis of the NMR metabolites data. (d) Associations with the body mass index polygenic risk score. (e) Mendelian randomization results with very low-density lipoprotein (VLDL) particle size as the exposure and complex traits as the outcome. (f) Polygenic risk scores association for 125 complex traits with glycoprotein acetyls levels. (g) Mendelian randomization results for complex traits and disease liability with glycoprotein acetyls as an outcome. (h) Mendelian randomization results using weighted median and MR-Egger for complex traits and disease liability with glycoprotein acetyls as an outcome. (i) Genetic instruments for glycoprotein acetyls. (j) Mendelian randomization results with glycoprotein acetyls as our exposure and complex traits/diseases as our outcome. (k) Genetic instruments for five proteins contributing to NMR signal of glycoprotein acetyls. (l) Mendelian randomization results with each of the five acute-phase proteins as the exposure and complex traits/diseases as the outcome. (m) Mendelian randomization results using alpha1-antitrypsin as the exposure and gamma glutamyl transferase as the outcome. (n) Associations with the coronary artery disease polygenic score in the full sample. (o) Associations with the coronary artery disease polygenic risk score in the youngest and oldest age tertiles. (p) List of lipid-associated genes removed from polygenic scores in sensitivity analysis. (q) Associations with the Alzheimer’s disease polygenic risk score. (r) Associations with the Alzheimer’s disease polygenic risk score (excluding lipid loci)
Genes (14): APOA5 APOC1 APOE CELSR2 CETP DOCK7 FADS2 GALNT2 GCKR LDLR LIPC LPL PCSK9 TRIB1
